Paper: PMC10361871
Source: Rummagene, which extracts columns of genes from supplementary tables. Genes are given as human symbols even where the study used another organism, and not in the table's order.

Column: 420_2023_1984_MOESM1_ESM.docx-3-Unnamed_0
Caption: Supplementary file1 (DOCX 310 KB)
Genes (8): CRP, IL6R, SFTPD, ICAM1, IL18, S100B, CD40LG, CCL2
